Paper: PMC3091625
Gene lists read by software from the paper's tables and supplementary files (Rummagene). Names were converted to human gene symbols, whatever the organism studied; row order is not kept.

Column: 1471-2164-11-349-S8.XLS-Sheet1-Unnamed_1
Caption: respective signals on the chips cover a broad range of expression intensities (Additional file **8**)  Additional file 8Results of qRT-PCR. 2-ΔΔCt [37] values represent the observed fold changes between HaCaT cells stimulated with TGF-β (UT+TGFβ) and unstimulated cells (UT) at the three different time points measured  Click here for file
Genes (7): CDKN1A, CDKN2B, HAND1, JUNB, NEURL3, RPTN, TSC22D1
